Paper: PMC6230977
Source: Rummagene, which extracts columns of genes from supplementary tables. Genes are given as human symbols even where the study used another organism, and not in the table's order.

Column: mmc2.xlsx-DIB1_01_SNO-DIGE-Unnamed_3
Caption: Supplementary material
Genes (21): ACTB, CALR, CCT5, CSDE1, CTBP2, ECH1, EEF2, FUBP1, GLUD1, HNRNPK, HSPA8, HSPB1, METAP1, NAP1L1, PKM, RABL3, RUVBL2, UBA1, WDR1, XRCC5, ZYX

Column: mmc2.xlsx-DIB1_02_SNOSID-Unnamed_3
Caption: Supplementary material
Genes (26): CFL1, CKB, EEF2, ENO1, FSCN1, GAPDH, H3-3A, HNRNPH1, HNRNPL, HSPA8, HSPD1, LGALS1, MDH2, PARK7, PCBP1, PCBP2, PGK1, PKM, PPIA, PTBP1, RAN, RPS26, SOD1, TPI1, UCHL1, YWHAE

Column: mmc2.xlsx-03_SNO-SILAC-Unnamed_2
Caption: Supplementary material
Genes (28): ACTG1, ATP5MF, BMPER, DBH, DGKH, ENO1, ERH, GALNT15, GAPDH, HNRNPD, HNRNPL, KDM4C, LGALS1, NOP58, NUMA1, PGAM1, POTED, RPL30, RPL4, RPL7A, RPLP0, RTN4, TAAR1, TLR7, VIM, YWHAE, ZFTA, ZNF440

Column: mmc2.xlsx-DIB1_06_REDOX-BIAM-Unnamed_2
Caption: Supplementary material
Genes (1568): AAMDC, AARS1, ABCF1, ABHD10, ACAA1, ACAA2, ACADM, ACADVL, ACAT1, ACAT2, ACIN1, ACLY, ACO2, ACOT13, ACOT7, ACP1, ACSF2, ACTA2, ACTC1, ACTG1, ACTN1, ACTN4, ACTR1A, ACTR2, ACTR3, ACY1, ADAM10, ADAM22, ADAMTSL1, ADAR, ADCK2, ADD1, ADGRG6, ADGRL2, ADH5, ADK, ADPGK, ADPRS, ADSL, AEBP1, AFG3L2, AGA, AGK, AHCY, AHNAK, AHNAK2, AHSA1, AIFM1, AIMP1, AIMP2, AIP, AK1, AK2, AK3, AKR1B1, AKR7A2, ALCAM, ALDH18A1, ALDH1B1, ALDH2, ALDH7A1, ALDH9A1, ALDOA, ALDOC, ALYREF, ANP32A, ANP32B, ANP32E, ANPEP, ANTXR1, ANXA1, ANXA11, ANXA2, ANXA4, ANXA5, ANXA6, ANXA7, AP2A1, AP2B1, APEH, APEX1, API5, APMAP, ARCN1, ARF1, ARHGDIA, ARHGDIB, ARL6IP4, ARMC1, ARPC1B, ARPC2, ARPC4, ARPC5, ARSA, ARSB, ASAH1, ASPH, ATAD3A, ATG3, ATIC, ATL3, ATP1A1, ATP1B1, ATP1B3, ATP2A2, ATP2B1, ATP2B4, ATP5F1A, ATP5F1B, ATP5F1C, ATP5F1D, ATP5ME, ATP5PB, ATP5PD, ATP5PO, ATP6V1A, ATP6V1B2, ATRX, ATXN2L, ATXN3, B2M, B3GLCT, B4GAT1, BACC1, BAG2, BANF1, BAX, BCAP31, BCAS2, BDH2, BGN, BID, BKGD, BLVRA, BOLA2B, BPNT1, BRI3BP, BRIX1, BRK1, BSG, BST2, BTF3, BUB3, C11orf58, C11orf98, C12orf57, C12orf75, C17orf75, C1QBP, C4A, CABP7, CACNA2D1, CACNA2D2, CACYBP, CALD1, CALM2, CALR, CALU, CAMK2D, CAND1, CANX, CAP1, CAPN2, CAPNS1, CAPRIN1, CAPZA1, CAPZA2, CAPZB, CARHSP1, CARM1, CARS1, CAT, CAV1, CAVIN1, CBR1, CBX3, CBX5, CCDC127, CCDC6, CCDC80, CCL5, CCN1, CCN2, CCT2, CCT3, CCT4, CCT5, CCT6A, CCT7, CCT8, CD109, CD274, CD276, CD44, CD47, CD59, CDC37, CDC42, CDH13, CDH2, CENPE, CENPV, CEP44, CFL1, CFL2, CHCHD2, CHCHD3, CHCHD4, CHCHD5, CHCHD6, CHD4, CHMP3, CHMP6, CHORDC1, CIRBP, CKAP4, CKB, CLCC1, CLEC11A, CLIC1, CLIC4, CLINT1, CLNS1A, CLPTM1L, CLTC, CMPK1, CNDP2, CNN2, CNN3, CNPY2, CNPY4, CNTFR, CNTN1, COA6, COA7, COL11A1, COL18A1, COL1A1, COL1A2, COL2A1, COL3A1, COL4A1, COL4A2, COL5A1, COL5A2, COL6A1, COL6A2, COL9A1, COLEC11, COLGALT1, COMT, COPA, COPB2, COPS3, COPS4, COPS8, CORO1B, CORO1C, COTL1, COX11, COX20, CPD, CPM, CPNE1, CPNE3, CPOX, CPSF6, CPSF7, CPT1A, CRABP1, CRABP2, CREG1, CRELD2, CRIP2, CRKL, CRMP1, CRTAP, CRYZ, CS, CSDE1, CSE1L, CSK, CSNK1D, CSNK2B, CSRP1, CSRP2, CST3, CSTB, CSTF1, CSTF2, CTBS, CTHRC1, CTNNA1, CTNNA2, CTNNB1, CTSA, CTSB, CTSC, CTSD, CTSF, CTSL, CTSS, CTTN, CUL4B, CUTA, CYB5B, CYB5R3, CYBRD1, CYC1, CYCS, CZIB, DAG1, DARS1, DAZAP1, DBN1, DBNL, DCBLD2, DCD, DCN, DCTD, DCTN1, DCTN2, DCXR, DDAH1, DDAH2, DDB1, DDOST, DDT, DDX1, DDX17, DDX18, DDX19A, DDX21, DDX39B, DDX3X, DDX42, DDX46, DDX5, DDX6, DEK, DENR, DFFA, DHX15, DHX9, DIS3, DKK2, DKK3, DLAT, DLD, DLST, DNAJA1, DNAJA2, DNAJA3, DNAJB11, DNAJC10, DNAJC3, DNAJC7, DNAJC9, DNPEP, DNPH1, DPP7, DPYSL2, DPYSL3, DPYSL4, DRAP1, DSN1, DSTN, DTD1, DTYMK, DUSP23, DUT, DYNC1H1, DYNC1I2, DYNC1LI2, DYNLRB1, ECH1, ECHS1, ECI1, EDIL3, EEF1A1, EEF1A2, EEF1B2, EEF1D, EEF1G, EEF2, EFHD2, EFTUD2, EGLN1, EGR3, EHD2, EIF1, EIF1AY, EIF2A, EIF2AK2, EIF2D, EIF2S1, EIF2S2, EIF2S3, EIF3C, EIF3D, EIF3F, EIF3G, EIF3H, EIF3I, EIF3J, EIF3L, EIF4A1, EIF4A2, EIF4A3, EIF4B, EIF4E, EIF4H, EIF5, EIF5A, EIF5B, EIF6, ELAVL1, ELAVL4, ELOC, ELOVL5, EMC1, EMC10, EMD, EMILIN1, EML4, ENAH, ENDOD1, ENG, ENO1, ENO2, ENO3, ENSA, ENY2, EPB41L5, EPDR1, EPHA2, EPHX1, EPRS1, ERGIC1, ERH, ERLEC1, ERLIN1, ERLIN2, ERO1A, ERP29, ERP44, ESD, ETFA, ETFB, ETHE1, EWSR1, EXOG, EZR, F10, F3, FABP5, FADD, FAH, FAHD1, FAM114A1, FAM234A, FAM3C, FAM50A, FARSA, FAS, FASN, FASTKD4, FBL, FBLIM1, FBLN1, FBN1, FBN2, FCER1G, FCGRT, FDPS, FDXR, FEN1, FERMT2, FH, FHL1, FHL2, FKBP10, FKBP14, FKBP1A, FKBP2, FKBP3, FKBP4, FKBP7, FKBP8, FKBP9, FLNA, FLNB, FLNC, FLOT1, FLOT2, FN1, FSCN1, FSTL1, FTH1, FTL, FTO, FTSJ3, FUBP1, FUBP3, FUS, FXR1, FXR2, G3BP1, G3BP2, G6PD, GAA, GABARAPL1, GALC, GALE, GALK1, GALNS, GALNT2, GANAB, GAP43, GAPDH, GART, GATA2, GATAD2B, GATD3, GBA1, GBE1, GCDH, GDI1, GDI2, GEMIN6, GET3, GFER, GFM1, GGCT, GGH, GIT1, GLA, GLB1, GLG1, GLIPR2, GLO1, GLOD4, GLRX, GLRX3, GLS, GLUD1, GLYR1, GM2A, GMPS, GNAI2, GNAS, GNB1, GNS, GOLIM4, GOLM1, GORASP2, GOT2, GPC1, GPC6, GPI, GPNMB, GPS1, GPX1, GPX4, GREM1, GRHPR, GRPEL1, GSDME, GSKIP, GSPT1, GSR, GSTK1, GSTM1, GSTO1, GSTP1, GTF2I, GTPBP4, H1-0, H1-10, H1-2, H1-4, H1-5, H2AC14, H2AC20, H2AC6, H2AZ2, H2BC15, H2BC21, H3-7, H3C15, H4C1, H6PD, HADHA, HADHB, HAGH, HARS1, HBA1, HCCS, HCFC1, HDGF, HDLBP, HEXA, HEXB, HIBADH, HINT1, HK1, HLA-A, HLA-B, HLA-C, HLA-E, HLA-G, HMCN1, HMGB1, HMGB2, HNRNPA0, HNRNPA1, HNRNPA2B1, HNRNPA3, HNRNPAB, HNRNPC, HNRNPD, HNRNPDL, HNRNPF, HNRNPH1, HNRNPH2, HNRNPH3, HNRNPK, HNRNPL, HNRNPM, HNRNPR, HNRNPU, HNRNPUL1, HP1BP3, HPF1, HPRT1, HS2ST1, HSD17B10, HSD17B4, HSDL2, HSP90AA1, HSP90AB1, HSP90B1, HSPA1B, HSPA2, HSPA4, HSPA5, HSPA6, HSPA8, HSPA9, HSPB1, HSPD1, HSPE1, HSPG2, HSPH1, HTRA1, HYOU1, IARS2, ICAM1, IDH1, IDH2, IDH3A, IDH3B, IDUA, IFITM3, IGF2BP3, IGF2R, IGFBP5, IGLON5, ILF2, ILF3, ILK, ILKAP, IMMT, IMPA1, IMPDH1, IMPDH2, IQGAP1, IRF2BP2, ISOC1, ISYNA1, ITGA1, ITGA11, ITGA2, ITGA3, ITGA5, ITGA6, ITGAV, ITGB1, ITGB5, ITGB6, ITPA, IVD, JAM3, KANK2, KARS1, KCMF1, KHDRBS1, KHSRP, KIF21A, KIF23, KIF5B, KIRREL1, KLC1, KPNB1, KTN1, L3MBTL1, LAMA5, LAMB1, LAMC1, LAMP1, LAMP2, LAMTOR1, LANCL1, LAP3, LARS1, LASP1, LAYN, LDHA, LDHB, LEMD2, LEMD3, LETM1, LGALS1, LGALS3, LGALS3BP, LIMA1, LIMD2, LMAN1, LMAN2, LMNA, LMNB1, LMNB2, LMO7, LONP1, LOX, LOXL2, LPP, LRP1, LRPPRC, LRRC59, LSAMP, LSM12, LSM4, LTA4H, LTBP1, LUC7L, LUC7L2, LUC7L3, LUM, LYPLA1, LYPLA2, M6PR, MACROH2A1, MACROH2A2, MAN2B1, MAN2B2, MANF, MAP1B, MAP4, MAP7D1, MAPK1, MAPK3, MAPRE1, MARCKS, MARCKSL1, MAT2A, MAT2B, MATR3, MCAM, MCM2, MCM4, MCM6, MCM7, MDH1, MDH2, MESD, METAP2, METTL3, MFAP1, MFGE8, MIF, MIX23, MLEC, MLLT11, MMGT1, MMP2, MMUT, MOGS, MOXD1, MPST, MPZL1, MRC2, MRPL14, MRPL24, MRPL43, MRPL49, MRPL58, MRPS21, MRPS25, MRPS28, MRPS6, MRPS7, MRTO4, MSH5, MSI2, MSN, MTA2, MTAP, MTCH2, MTDH, MTHFD1, MTHFD2, MTPN, MTX2, MVP, MYADM, MYDGF, MYEF2, MYG1, MYH10, MYH9, MYL12A, MYL6, MYLK, MYO1B, MYO1C, NAA10, NACA, NAGLU, NAMPT, NANS, NAP1L1, NAP1L4, NARS1, NASP, NCAM1, NCAM2, NCSTN, NDUFA8, NDUFB10, NDUFB7, NDUFS2, NDUFS5, NDUFS7, NDUFS8, NDUFV1, NECAP1, NEDD8, NEFL, NEK6, NES, NEU1, NFKB2, NFS1, NGFR, NHERF1, NHERF2, NIBAN2, NIF3L1, NIFK, NIPSNAP1, NIPSNAP3A, NIT2, NME1, NME1-NME2, NNMT, NNT, NOAZFP, NOMO1, NONO, NOP56, NOP58, NOS1, NOTCH2, NPC2, NPEPPS, NPLOC4, NPM1, NPM3, NPTN, NQO1, NRAS, NRCAM, NRP1, NRP2, NSF, NSUN2, NT5C, NT5DC2, NT5E, NTPCR, NUBP2, NUCLEOLIN, NUDC, NUDT1, NUDT4, NUDT5, NUMA1, NUTF2, OCIAD1, OCIAD2, OGDH, OGFOD3, OLA1, OPA1, OS9, OXCT1, OXSM, OXSR1, P3H1, P3H3, P3H4, P4HA1, P4HA2, P4HB, PA2G4, PABPC1, PABPC4, PABPN1, PAFAH1B1, PAFAH1B2, PAFAH1B3, PAICS, PAK2, PALLD, PALM, PAM, PAM16, PARK7, PARP1, PARVA, PAWR, PC, PCBD1, PCBP1, PCBP2, PCCA, PCDH10, PCMT1, PCNA, PCNP, PCOLCE, PCYOX1, PDCD6IP, PDCL3, PDE12, PDHA1, PDIA3, PDIA4, PDIA5, PDIA6, PDLIM5, PDLIM7, PDS5A, PEA15, PEBP1, PEF1, PEPD, PFDN2, PFDN4, PFDN5, PFKL, PFKM, PFKP, PFN1, PFN2, PGAM1, PGD, PGK1, PGLS, PGM1, PHB1, PHB2, PHGDH, PHOX2A, PHPT1, PICALM, PIGK, PIN1, PIN4, PITPNA, PITPNB, PKM, PLA2G15, PLAA, PLBD2, PLD3, PLEC, PLGRKT, PLIN3, PLOD1, PLOD3, PLRG1, PLS3, PLXDC2, PLXNB2, PMPCA, PMPCB, PMVK, PNKP, PNN, PODXL, POFUT1, POFUT2, POGLUT2, POGLUT3, POGZ, POLR2H, POLR2L, PON2, POP1, PPA1, PPA2, PPAT, PPIA, PPIB, PPID, PPIE, PPIH, PPIL1, PPM1A, PPM1F, PPM1G, PPME1, PPP1CA, PPP1R2, PPP1R8, PPP2CB, PPP2R1A, PPP2R2A, PPP5C, PPP6R1, PPT1, PRCP, PRDX1, PRDX2, PRDX3, PRDX4, PRDX5, PRDX6, PREP, PRKAR2A, PRKAR2B, PRKCA, PRKCSH, PRKDC, PRMT1, PRNP, PRPF6, PRPS1, PRPSAP1, PRPSAP2, PRRC1, PRSS23, PRSS3, PSAP, PSAT1, PSIP1, PSMA1, PSMA2, PSMA3, PSMA4, PSMA5, PSMA6, PSMA7, PSMB1, PSMB2, PSMB3, PSMB5, PSMB7, PSMC1, PSMC2, PSMC3, PSMC4, PSMC5, PSMC6, PSMD1, PSMD11, PSMD12, PSMD13, PSMD2, PSMD3, PSMD6, PSMD7, PSME1, PSME2, PSPC1, PTBP1, PTGES2, PTK7, PTPN11, PTRH2, PUF60, PUS7, PVR, PWP2, PYCR1, PYCR2, PYGB, PYGL, RAB10, RAB11B, RAB1A, RAB23, RAB2A, RAB7A, RAB8A, RACGAP1, RACK1, RAD23B, RAE1, RALY, RAN, RANBP1, RANBP2, RANGAP1, RAP1B, RAP1GDS1, RARS1, RASA4, RBBP4, RBM10, RBM12, RBM14, RBM39, RBM4, RBM4B, RBM7, RBM8A, RBMX, RBP1, RBP4, RCC1, RCC2, RCN1, RCN2, RDH10, RDH13, RGN, RHBDD1, RHOA, RHOC, RILPL1, RNASET2, RNF214, RNH1, RNPEP, RNPS1, ROMO1, RPL10, RPL10A, RPL11, RPL12, RPL13, RPL13A, RPL14, RPL15, RPL17, RPL18, RPL18A, RPL19, RPL21, RPL22, RPL22L1, RPL23, RPL23A, RPL24, RPL26, RPL27, RPL27A, RPL28, RPL3, RPL30, RPL31, RPL32, RPL34, RPL35, RPL36, RPL37A, RPL38, RPL4, RPL5, RPL6, RPL7, RPL7A, RPL8, RPL9, RPLP0, RPLP2, RPN1, RPN2, RPRD1B, RPS10, RPS11, RPS12, RPS14, RPS15, RPS15A, RPS16, RPS17, RPS18, RPS19, RPS2, RPS20, RPS21, RPS23, RPS24, RPS26, RPS27, RPS3, RPS3A, RPS4X, RPS5, RPS6, RPS7, RPS8, RPSA, RRAS, RRBP1, RSL1D1, RSL24D1, RTCA, RTCB, RTN4, RTRAF, RUVBL1, RUVBL2, S100A10, S100A11, S100A16, S100A4, S100A6, SAFB, SAP18, SAP30BP, SARNP, SCAMP1, SCAMP3, SCARB2, SCCPDH, SCFD1, SCO1, SCP2, SCRN1, SDCBP, SDF2, SDF2L1, SDHA, SDHB, SEC22B, SEL1L, SELENOH, SELENOM, SELENOS, SEMA3C, SEPHS1, SEPTIN10, SEPTIN11, SEPTIN7, SEPTIN9, SERBP1, SERPINB1, SERPINB6, SERPINE1, SERPINH1, SET, SF1, SF3A1, SF3A3, SF3B1, SF3B2, SF3B3, SF3B4, SF3B5, SFPQ, SFXN1, SGCD, SGSH, SGTA, SH3GLB1, SH3GLB2, SHMT2, SIL1, SKP1, SLC25A10, SLC25A13, SLC25A24, SLC25A3, SLC25A4, SLC25A5, SLC25A6, SLC39A6, SLC3A2, SLIRP, SLIT1, SLIT3, SMARCC2, SMARCD2, SMC1A, SMC3, SNAP23, SNAP25, SND1, SNRNP27, SNRNP70, SNRPA, SNRPA1, SNRPB2, SNRPC, SNRPD1, SNRPD2, SNRPD3, SNRPE, SNRPF, SNRPN, SNU13, SNW1, SNX12, SOD1, SOD2, SORD, SORT1, SP1, SPARC, SPATS2L, SPIN1, SPPL2A, SPTAN1, SPTBN1, SPTLC1, SQSTM1, SRI, SRP14, SRP19, SRP54, SRP72, SRPRA, SRRM2, SRRT, SRSF1, SRSF2, SRSF3, SRSF5, SSB, SSBP1, SSR4, SSRP1, ST13, STAT1, STIP1, STK24, STK4, STMN1, STMN2, STOM, STOML2, STRAP, STXBP1, SUB1, SUCLG1, SUCLG2, SUGT1, SUMF2, SUMO1, SUMO2, SUN1, SUPT16H, SYNCRIP, SYNE1, SYNPO2, TAGLN, TAGLN2, TAGLN3, TALDO1, TAPBP, TARDBP, TARS1, TATDN1, TBCA, TCP1, TES, TFAM, TFRC, TGFB2, TGM2, THOC3, THRAP3, THUMPD3, THY1, THYN1, TIMCC, TIMM10, TIMM10B, TIMM13, TIMM17B, TIMM8A, TIMM8B, TIMM9, TIMP1, TIMP2, TIPRL, TKT, TLN1, TM9SF2, TM9SF4, TMED10, TMED2, TMED4, TMED9, TMEM106B, TMEM179B, TMEM43, TMEM9, TMOD1, TMPO, TMSB10, TMSB4X, TMTC3, TMX1, TMX3, TMX4, TNC, TNPO1, TNS3, TOMM22, TOMM34, TOMM40, TOMM70, TOP1, TOR1A, TOR1AIP1, TOR1AIP2, TOR1B, TOR3A, TP53BP1, TPBG, TPD52L2, TPI1, TPM1, TPM2, TPM3, TPM4, TPP1, TPPP3, TPR, TPST2, TPT1, TRA2B, TRIAP1, TRIM28, TRIM65, TRIOBP, TRIP13, TRMT112, TSG101, TSLIG3B, TSN, TSPYL5, TSR1, TTC9C, TTN, TUBA1A, TUBA1B, TUBB, TUBB2A, TUBB2B, TUBB3, TUBB4A, TUBB4B, TUBB6, TUBGCP3, TUFM, TWF1, TWF2, TXLNA, TXN, TXN2, TXNDC12, TXNDC17, TXNDC5, TXNL1, TXNRD1, U2AF1, U2AF2, UBA1, UBA2, UBA3, UBA6, UBAP2L, UBB, UBE2A, UBE2B, UBE2C, UBE2D3, UBE2G1, UBE2G2, UBE2H, UBE2I, UBE2K, UBE2L3, UBE2L6, UBE2M, UBE2N, UBE2S, UBE2V2, UBE2Z, UBQLN2, UBXN1, UBXN7, UCHL1, UCHL3, UFC1, UFD1, UFL1, UFM1, UGDH, UGGT1, UGP2, ULBP2, UQCRC1, UQCRC2, UQCRFS1, USP14, USP5, UTS2, VAMP3, VAMP7, VAPA, VARS1, VASN, VASP, VAT1, VBP1, VCAM1, VCAN, VCL, VCP, VDAC1, VDAC2, VIM, VLDLR, VNN1, VNN2, VPS37B, VPS4B, WARS1, WASL, WDR1, XPNPEP1, XRCC6, XRN2, YBX1, YWHAB, YWHAE, YWHAG, YWHAH, YWHAQ, YWHAZ, ZC3H4, ZFR, ZKSCAN1, ZNF207, ZNF326, ZNF346, ZNF512, ZPR1, ZRANB2, ZYX

Column: mmc2.xlsx-DIB1_06_REDOX-BIAM-Unnamed_57
Caption: Supplementary material
Genes (1560): AAMDC, AARS1, ABCF1, ABHD10, ACAA1, ACAA2, ACADM, ACADVL, ACD, ACIN1, ACLY, ACO2, ACOT13, ACOT7, ACP1, ACSF2, ACTA2, ACTC1, ACTG1, ACTN1, ACTN4, ACTR1A, ACTR2, ACTR3, ACY1, ADAM10, ADAM22, ADAMTSL1, ADAR, ADCK2, ADD1, ADGRG6, ADGRL2, ADH5, ADK, ADPGK, ADPRS, ADSL, AEBP1, AFG3L2, AGA, AGK, AHCY, AHNAK, AHNAK2, AHSA1, AIFM1, AIMP1, AIMP2, AIP, AK1, AK2, AK4, AKR1B1, AKR7A2, ALCAM, ALDH18A1, ALDH1B1, ALDH2, ALDH7A1, ALDH9A1, ALDOA, ALDOC, ALYREF, AMH, ANP32A, ANP32B, ANP32E, ANPEP, ANTXR1, ANXA1, ANXA11, ANXA2, ANXA4, ANXA5, ANXA6, ANXA7, AP2A1, AP2B1, APEH, APEX1, API5, APMAP, ARCN1, ARF1, ARHGDIA, ARHGDIB, ARL6IP4, ARMC1, ARPC1B, ARPC2, ARPC4, ARPC5, ARSA, ARSB, ASAH1, ASPH, ATAD3A, ATG3, ATIC, ATL3, ATP1A1, ATP1B1, ATP1B3, ATP2A2, ATP2B1, ATP2B4, ATP5F1A, ATP5F1B, ATP5F1C, ATP5F1D, ATP5ME, ATP5PB, ATP5PD, ATP5PO, ATP6V1A, ATP6V1B2, ATRX, ATXN2L, ATXN3, B2M, B3GLCT, B4GAT1, BACC1, BAG2, BANF1, BAX, BCAP31, BCAS2, BDH2, BGN, BID, BKGD, BLVRA, BOLA2, BPNT1, BRI3BP, BRIX1, BRK1, BSG, BST2, BTN3A3, BUB3, C12orf57, C17orf75, C1QBP, C4A, CABP7, CACNA2D1, CACNA2D2, CACYBP, CALD1, CALM2, CALR, CALU, CAMK2D, CAND1, CANX, CAPN2, CAPNS1, CAPRIN1, CAPZA1, CAPZA2, CAPZB, CARHSP1, CARM1, CARS1, CAV1, CAVIN1, CBR1, CBX3, CBX5, CCDC127, CCDC6, CCDC80, CCL5, CCN1, CCN2, CCT2, CCT3, CCT4, CCT5, CCT6A, CCT7, CCT8, CD109, CD274, CD276, CD44, CD47, CD59, CDC37, CDC42, CDH13, CDH2, CENPE, CENPV, CEP44, CFL1, CFL2, CHCHD2, CHCHD3, CHCHD4, CHCHD5, CHCHD6, CHD4, CHMP3, CHMP6, CHORDC1, CIRBP, CKAP4, CKB, CLCC1, CLEC11A, CLIC1, CLIC4, CLINT1, CLNS1A, CLPTM1L, CLTC, CMPK1, CNDP2, CNN2, CNN3, CNPY2, CNPY4, CNTFR, CNTN1, COA6, COA7, COL11A1, COL18A1, COL1A1, COL1A2, COL2A1, COL3A1, COL4A1, COL4A2, COL5A1, COL5A2, COL6A1, COL6A2, COL9A1, COLEC11, COLGALT1, COMT, COPA, COPB2, COPS3, COPS4, COPS8, CORO1B, CORO1C, COTL1, COX11, COX20, CPD, CPM, CPNE1, CPNE3, CPOX, CPSF6, CPSF7, CPT1A, CRABP1, CRABP2, CREG1, CRELD2, CRIP2, CRKL, CRMP1, CRTAP, CRYZ, CS, CSDE1, CSE1L, CSK, CSNK1D, CSNK2B, CSRP1, CSRP2, CST3, CSTB, CSTF1, CSTF2, CTBS, CTDSP2, CTHRC1, CTNNA1, CTNNA2, CTNNB1, CTSA, CTSB, CTSC, CTSD, CTSF, CTSL, CTSS, CTTN, CUL4B, CUTA, CYB5B, CYB5R3, CYBRD1, CYC1, CYCS, CZIB, DAG1, DARS1, DAZAP1, DBN1, DBNL, DCBLD2, DCD, DCN, DCTD, DCTN1, DCTN2, DCXR, DDAH1, DDAH2, DDB1, DDOST, DDT, DDX1, DDX17, DDX18, DDX19A, DDX39B, DDX3X, DDX42, DDX46, DDX5, DDX56, DDX6, DEK, DENR, DFFA, DHX15, DHX9, DIS3, DKK2, DKK3, DLAT, DLD, DLST, DNAJA1, DNAJA2, DNAJA3, DNAJB11, DNAJC10, DNAJC3, DNAJC7, DNAJC9, DNPEP, DNPH1, DPP7, DPYSL2, DPYSL3, DPYSL4, DRAP1, DSN1, DSTN, DTD1, DTYMK, DUSP23, DUT, DYNC1H1, DYNC1I2, DYNC1LI2, DYNLRB1, ECH1, ECHS1, ECI1, EDIL3, EEF1A1, EEF1A2, EEF1B2, EEF1D, EEF1G, EEF2, EFHD2, EFTUD2, EGLN1, EGR3, EHD3, EIF1, EIF1AY, EIF2A, EIF2AK2, EIF2D, EIF2S1, EIF2S2, EIF2S3, EIF3C, EIF3D, EIF3F, EIF3G, EIF3H, EIF3I, EIF3J, EIF3L, EIF4A1, EIF4A2, EIF4A3, EIF4B, EIF4E, EIF4H, EIF5, EIF5A, EIF5B, EIF6, ELAVL1, ELAVL4, ELOC, ELOVL5, EMC1, EMC10, EMD, EMILIN1, EML4, ENAH, ENDOD1, ENG, ENO1, ENO2, ENO3, ENSA, ENY2, EPB41L5, EPDR1, EPHA2, EPHX1, EPRS1, ERGIC1, ERH, ERLEC1, ERLIN1, ERLIN2, ERO1A, ERP29, ERP44, ESD, ETFA, ETFB, ETHE1, EWSR1, EXOG, EZR, F10, F3, FABP5, FADD, FAH, FAHD1, FAM114A1, FAM234A, FAM3C, FAM50A, FARSA, FAS, FASN, FASTKD4, FBL, FBLIM1, FBLN1, FBN1, FBN2, FCER1G, FCGRT, FDPS, FDXR, FEN1, FERMT2, FH, FHL1, FHL2, FKBP10, FKBP14, FKBP1A, FKBP2, FKBP3, FKBP4, FKBP7, FKBP8, FKBP9, FLNA, FLNB, FLNC, FLOT2, FN1, FSCN1, FSTL1, FTH1, FTL, FTO, FTSJ3, FUBP1, FUBP3, FUS, FXR1, FXR2, G3BP1, G3BP2, G6PD, GAA, GABARAPL1, GALC, GALE, GALK1, GALNS, GALNT2, GANAB, GAP43, GAPDH, GART, GATA2, GATAD2B, GATD3, GBA1, GBE1, GCDH, GDI1, GDI2, GEMIN6, GET3, GFER, GFM1, GGCT, GGH, GIT1, GLA, GLB1, GLG1, GLIPR2, GLO1, GLOD4, GLRX, GLRX3, GLS, GLUD1, GLYAT, GLYR1, GM2A, GMPS, GNAI2, GNAS, GNB1, GNS, GOLIM4, GOLM1, GORASP2, GOT2, GPC1, GPC6, GPI, GPNMB, GPS1, GPX1, GPX4, GREM1, GRHPR, GRPEL1, GSDME, GSKIP, GSPT1, GSR, GSTK1, GSTM1, GSTO1, GSTP1, GTF2I, GTPBP4, H1-0, H1-10, H1-2, H1-4, H1-5, H2AC14, H2AC20, H2AC6, H2AZ2, H2BC15, H2BC21, H3-7, H3C15, H4C1, H6PD, HADHA, HADHB, HAGH, HARS1, HBA2, HCCS, HCFC1, HDGF, HDLBP, HEXA, HEXB, HIBADH, HINT1, HK1, HLA-A, HLA-B, HLA-C, HLA-E, HLA-G, HMCN1, HMGB1, HMGB2, HNRNPA0, HNRNPA1, HNRNPA2B1, HNRNPA3, HNRNPAB, HNRNPC, HNRNPD, HNRNPDL, HNRNPF, HNRNPH1, HNRNPH2, HNRNPH3, HNRNPK, HNRNPL, HNRNPM, HNRNPR, HNRNPU, HNRNPUL1, HP1BP3, HPF1, HPRT1, HS2ST1, HSD17B10, HSD17B4, HSDL2, HSP90AA1, HSP90AB1, HSP90B1, HSPA1B, HSPA2, HSPA4, HSPA5, HSPA6, HSPA8, HSPA9, HSPB1, HSPD1, HSPE1, HSPG2, HSPH1, HTRA1, HYOU1, IARS2, ICAM1, IDH1, IDH2, IDH3A, IDH3B, IDUA, IFITM3, IGF2BP3, IGF2R, IGFBP5, IGLON5, ILF2, ILF3, ILK, ILKAP, IMMT, IMPA1, IMPDH1, IMPDH2, IQGAP1, IRF2BP2, ISOC1, ISYNA1, ITGA1, ITGA11, ITGA2, ITGA3, ITGA5, ITGA6, ITGAV, ITGB1, ITGB5, ITGB6, ITPA, IVD, JAM3, KANK2, KARS1, KCMF1, KHDRBS1, KHSRP, KIF21A, KIF23, KIF5B, KIRREL1, KLC1, KPNB1, KTN1, L3MBTL1, LAMA5, LAMB1, LAMC1, LAMP1, LAMP2, LAMTOR1, LANCL1, LAP3, LARS1, LASP1, LAYN, LDHA, LDHB, LEMD2, LEMD3, LETM1, LGALS1, LGALS3, LGALS3BP, LIMA1, LIMD2, LMAN1, LMAN2, LMNA, LMNB1, LMNB2, LMO7, LONP1, LOX, LOXL2, LPP, LRP1, LRPPRC, LRRC59, LSAMP, LSM4, LTA4H, LTBP1, LUC7L, LUC7L2, LUC7L3, LUM, LYPLA1, LYPLA2, M6PR, MACROH2A1, MACROH2A2, MAN2B1, MAN2B2, MANF, MAP1B, MAP4, MAP7D1, MAPK1, MAPK3, MAPRE1, MARCKS, MARCKSL1, MAT2A, MAT2B, MATR3, MCAM, MCM2, MCM4, MCM6, MCM7, MDH1, MDH2, MESD, METAP2, METTL3, MFAP1, MFGE8, MIX23, MLEC, MLLT11, MMGT1, MMP2, MMUT, MOGS, MOXD1, MPST, MPZL1, MRC2, MRPL14, MRPL24, MRPL43, MRPL49, MRPL58, MRPS21, MRPS25, MRPS35, MRPS6, MRPS7, MRTO4, MSH5, MSI2, MSN, MTA2, MTAP, MTCH2, MTDH, MTHFD1, MTHFD2, MTPN, MTX2, MVP, MYADM, MYCBP2, MYDGF, MYEF2, MYG1, MYH10, MYH9, MYL12A, MYL6, MYLK, MYO1B, MYO1C, NAA10, NACA, NAGLU, NAMPT, NANS, NAP1L1, NAP1L4, NARS1, NASP, NCAM1, NCAM2, NCSTN, NDUFA8, NDUFB10, NDUFB7, NDUFS2, NDUFS5, NDUFS7, NDUFS8, NDUFV1, NECAP1, NEDD8, NEFL, NEK6, NES, NEU1, NFKB2, NFS1, NGFR, NHERF1, NHERF2, NIBAN2, NIF3L1, NIFK, NIPSNAP1, NIPSNAP3A, NIT2, NME1, NME1-NME2, NNMT, NNT, NOAZFP, NOMO1, NONO, NOP56, NOP58, NOS1, NOTCH2, NPC2, NPEPPS, NPLOC4, NPM1, NPM3, NPTN, NQO1, NRAS, NRCAM, NRP1, NRP2, NSF, NSUN2, NT5C, NT5DC2, NT5E, NTPCR, NUBP2, NUCLEOLIN, NUDC, NUDT1, NUDT4, NUDT5, NUMA1, NUTF2, OCIAD1, OCIAD2, OGDH, OGFOD3, OLA1, OPA1, OS9, OXCT1, OXSM, OXSR1, P3H1, P3H3, P3H4, P4HA1, P4HA2, P4HB, PA2G4, PABPC1, PABPC4, PABPN1, PAFAH1B1, PAFAH1B2, PAFAH1B3, PAICS, PAK2, PALLD, PALM, PAM16, PARK7, PARP1, PARVA, PAWR, PC, PCBD1, PCBP1, PCBP2, PCCA, PCDH10, PCMT1, PCNA, PCNP, PCOLCE, PCYOX1, PDCD6IP, PDCL3, PDE12, PDHA1, PDIA3, PDIA4, PDIA5, PDIA6, PDLIM5, PDLIM7, PDS5A, PEA15, PEBP1, PEF1, PEPD, PFDN2, PFDN4, PFDN5, PFKL, PFKM, PFKP, PFN1, PFN2, PGAM1, PGD, PGK1, PGLS, PGM1, PHB1, PHB2, PHGDH, PHOX2A, PHPT1, PICALM, PIGK, PIN1, PIN4, PITPNA, PITPNB, PKM, PLA2G15, PLAA, PLBD2, PLD3, PLEC, PLGRKT, PLIN3, PLOD1, PLOD3, PLRG1, PLS3, PLXDC2, PLXNB2, PMPCA, PMPCB, PMVK, PNKP, PNN, PODXL, POFUT1, POFUT2, POGLUT2, POGLUT3, POGZ, POLR2H, POLR2L, PON2, POP1, PPA1, PPA2, PPAT, PPIA, PPIB, PPID, PPIE, PPIH, PPIL1, PPM1A, PPM1F, PPM1G, PPME1, PPP1CA, PPP1R2, PPP1R8, PPP2CB, PPP2R1A, PPP2R2A, PPP5C, PPP6R1, PPT1, PRCP, PRDX1, PRDX2, PRDX3, PRDX4, PRDX5, PRDX6, PREP, PRKAR2A, PRKAR2B, PRKCA, PRKCSH, PRKDC, PRMT1, PRNP, PRPF6, PRPS1, PRPSAP1, PRPSAP2, PRRC1, PRSS23, PRSS3, PSAP, PSAT1, PSIP1, PSMA1, PSMA2, PSMA3, PSMA4, PSMA5, PSMA6, PSMA7, PSMB1, PSMB2, PSMB3, PSMB5, PSMB7, PSMC1, PSMC2, PSMC3, PSMC4, PSMC5, PSMC6, PSMD1, PSMD11, PSMD12, PSMD13, PSMD2, PSMD3, PSMD6, PSMD7, PSME1, PSME2, PSPC1, PTBP1, PTGES2, PTK7, PTPN11, PTRH2, PUF60, PUS7, PVR, PWP2, PYCR1, PYCR2, PYGB, PYGL, RAB10, RAB11B, RAB1A, RAB23, RAB2A, RAB7A, RAB8A, RACGAP1, RACK1, RAD23B, RAE1, RALY, RAN, RANBP1, RANBP2, RANGAP1, RAP1B, RAP1GDS1, RARS1, RASA4, RBBP4, RBM10, RBM12, RBM14, RBM39, RBM4, RBM4B, RBM7, RBM8A, RBMX, RBP1, RBP4, RCC1, RCC2, RCN1, RCN2, RDH10, RDH13, RGN, RHBDD1, RHOA, RHOC, RILPL1, RNASET2, RNF214, RNH1, RNPEP, RNPS1, ROMO1, RPL10, RPL10A, RPL11, RPL12, RPL13, RPL13A, RPL14, RPL15, RPL17, RPL18, RPL18A, RPL19, RPL21, RPL22, RPL22L1, RPL23, RPL23A, RPL24, RPL26, RPL27, RPL27A, RPL28, RPL3, RPL30, RPL31, RPL32, RPL34, RPL35, RPL36, RPL37A, RPL38, RPL4, RPL5, RPL6, RPL7, RPL7A, RPL8, RPL9, RPLP0, RPLP2, RPN1, RPN2, RPRD1B, RPS10, RPS11, RPS12, RPS14, RPS15, RPS15A, RPS16, RPS17, RPS18, RPS19, RPS2, RPS20, RPS21, RPS23, RPS24, RPS26, RPS27, RPS3, RPS3A, RPS4X, RPS5, RPS6, RPS7, RPS8, RPSA, RRAS, RRBP1, RSL1D1, RSL24D1, RTCA, RTCB, RTN4, RTRAF, RUVBL1, RUVBL2, S100A10, S100A11, S100A16, S100A4, S100A6, SAFB, SAP18, SAP30BP, SARNP, SCAMP1, SCAMP3, SCARB2, SCCPDH, SCFD1, SCO1, SCRN1, SDCBP, SDF2, SDF2L1, SDHA, SDHB, SEC22B, SEL1L, SELENOH, SELENOM, SELENOS, SEMA3C, SEPHS1, SERBP1, SERPINB1, SERPINB6, SERPINE1, SERPINH1, SET, SF1, SF3A1, SF3A3, SF3B1, SF3B2, SF3B3, SF3B4, SF3B5, SFPQ, SFXN1, SGCD, SGSH, SGTA, SH3GLB1, SH3GLB2, SHMT2, SIL1, SKP1, SLC18A1, SLC19A1, SLC25A10, SLC25A13, SLC25A24, SLC25A3, SLC25A4, SLC25A5, SLC25A6, SLC39A6, SLC3A2, SLIRP, SLIT1, SLIT3, SMARCC2, SMARCD2, SMC1A, SMC3, SNAP23, SNAP25, SND1, SNRNP27, SNRNP70, SNRPA, SNRPA1, SNRPB2, SNRPC, SNRPD1, SNRPD2, SNRPD3, SNRPE, SNRPF, SNRPN, SNU13, SNW1, SNX12, SOAT1, SOAT2, SOD1, SOD2, SORD, SORT1, SP1, SPARC, SPATS2L, SPNS1, SPPL2A, SPTAN1, SPTBN1, SPTLC1, SQSTM1, SRI, SRP14, SRP19, SRP54, SRP72, SRPRA, SRRM2, SRRT, SRSF1, SRSF2, SRSF3, SRSF5, SSB, SSBP1, SSR4, SSRP1, ST13, STAT1, STIP1, STK24, STK4, STMN1, STMN2, STOM, STOML2, STRAP, STXBP1, SUB1, SUCLG1, SUCLG2, SUGT1, SUMF2, SUMO1, SUMO2, SUN1, SUPT16H, SYNCRIP, SYNE1, SYNPO2, TAGLN, TAGLN2, TAGLN3, TALDO1, TAPBP, TARDBP, TARS1, TATDN1, TBCA, TCP1, TES, TFAM, TFRC, TGFB2, TGM2, THOC3, THRAP3, THUMPD3, THY1, THYN1, TIMCC, TIMM10, TIMM10B, TIMM13, TIMM17B, TIMM8A, TIMM8B, TIMM9, TIMP1, TIMP2, TIPRL, TKT, TLN1, TM9SF2, TM9SF4, TMED10, TMED2, TMED4, TMED9, TMEM106B, TMEM179B, TMEM43, TMEM9, TMOD1, TMPO, TMSB10, TMSB4X, TMTC3, TMX1, TMX3, TMX4, TNC, TNPO1, TNS3, TOMM22, TOMM34, TOMM40, TOMM70, TOP1, TOR1A, TOR1AIP1, TOR1AIP2, TOR1B, TOR3A, TP53BP1, TPBG, TPD52L2, TPI1, TPM1, TPM2, TPM3, TPM4, TPPP3, TPR, TPST2, TPT1, TRA2B, TRAF3, TRIAP1, TRIM28, TRIM65, TRIOBP, TRIP13, TRMT112, TSG101, TSLIG3B, TSN, TSPYL5, TSR1, TTC9C, TTN, TUBA1A, TUBA1B, TUBB, TUBB2A, TUBB2B, TUBB3, TUBB4A, TUBB4B, TUBB6, TUBGCP3, TUFM, TWF1, TWF2, TXLNA, TXN, TXN2, TXNDC12, TXNDC17, TXNDC5, TXNL1, TXNRD1, U2AF1, U2AF2, UBA1, UBA2, UBA3, UBA6, UBAP2L, UBB, UBE2A, UBE2B, UBE2C, UBE2D3, UBE2G1, UBE2G2, UBE2H, UBE2I, UBE2K, UBE2L3, UBE2L6, UBE2M, UBE2N, UBE2S, UBE2V2, UBE2Z, UBQLN2, UBXN1, UBXN7, UCHL1, UCHL3, UFC1, UFD1, UFL1, UFM1, UGDH, UGGT1, UGP2, ULBP2, UQCRC1, UQCRC2, UQCRFS1, USP14, USP5, UTS2, VAMP3, VAMP7, VAPA, VARS1, VASN, VASP, VBP1, VCAM1, VCAN, VCL, VCP, VDAC1, VDAC2, VIM, VLDLR, VNN1, VNN2, VPS37B, VPS4B, WARS1, WASL, WDR1, XPNPEP1, XRCC6, XRN2, YBX1, YWHAB, YWHAE, YWHAG, YWHAH, YWHAQ, YWHAZ, ZC3H4, ZFR, ZKSCAN1, ZNF207, ZNF326, ZNF346, ZNF512, ZPR1, ZRANB2, ZYX
